Gene lists read by software from the paper's tables and supplementary files (Rummagene). Names were converted to human gene symbols, whatever the organism studied; row order is not kept.

Genes (19): ITGA5, SELP, NCAM1, CD40, PTPRC, CD14, CD69, CD44, CD24, MCAM, CD8A, CD2, GP9, CD81, PECAM1, ROR1, ITGB1, CD63, CD9
Column: 13058_2025_2209_MOESM1_ESM.pdf-1-SEA-4; 13058_2025_2209_MOESM1_ESM.pdf-2-SEA-4

Paper: PMC12849309
